Source: Rummagene, which extracts columns of genes from supplementary tables. Genes are given as human symbols even where the study used another organism, and not in the table's order.

Genes (581): ADGRB1, HOMER3, NOTCH1, MAEA, ITPR2, SNAPC2, BST2, MED6, SLC25A28, GRIN2D, WNT7A, YTHDF2, C1D, CERS2, DHFR, IPO5, LSM4, RPS18, DIP2C, LRPAP1, BPHL, RARA, SSBP4, NDUFS6, ASPG, MAD1L1, OBSCN, CYSLTR1, LDHAL6A, CCDC92, HSP90AA1, TCF15, GABRB3, PRPF40A, METTL21A, PRPSAP1, ADD2, KDM1A, GRM4, DOT1L, MRPL20, HDAC5, EPHX2, PARL, XYLT1, VAT1L, IL15RA, CISH, AGBL2, LBX2, LSP1, NAA38, PAOX, TRPM4, DGAT2, ZNF780A, STX16, ANKHD1, AKT1, DTNB, PCNX2, MRPS15, HDAC7, CDK19, SPN, STXBP4, ATXN7L2, CPNE6, HELZ, ERLIN2, STK32B, CCZ1, RPS6KB1, TCEAL4, RPL7A, SGSM3, HNRNPA2B1, TRANK1, FTH1, RNF182, ZNF160, ISOC1, GRHL1, DHTKD1, KCNK12, SEC16A, PARP8, MACROH2A1, AQP11, JADE3, COPRS, SGF29, AAMP, SH2B3, ADAT3, ERAP2, EYA2, EIF3CL, GSE1, CROCC, RBPMS2, CCDC149, YWHAG, GLE1, RACK1, UQCRC2, BTF3, ABI3, NTM, MORF4L1, USP53, DNAJC1, FIP1L1, SH3TC1, ZNF217, AKR1B15, PDIA6, ABCC11, NPAS3, SNRPB, MTMR3, SALL2, CACNA2D4, MEX3D, IL9R, CELF5, SAMTOR, ZBTB2, EEIG1, GPATCH4, SEMA4D, HR, ECH1, ERBB2, SEMA6B, ADNP2, CPLX3, KRT7, MSLN, ARAP2, GPBP1L1, YJEFN3, MINK1, KRT8, SMURF2, YY1, SCD, SUMF1, PCDHGA8, EIF1, USP7, MYBBP1A, BRWD1, SLC60A2, UEVLD, MEX3A, RAB22A, STBD1, TAGLN2, TOMM70, PNKD, KCTD15, LZTR1, RGPD2, WDR44, CCDC42, ANKRD11, SHC3, TMEM240, CHD8, PPP6R3, HIVEP1, CPT1A, CDC45, KIAA1217, TOB1, MDM2, KCNG2, ANKRD13A, CEP250, IL4R, NCOR2, PWWP3A, UBA52, UBB, ZBTB22, BCAS3, CSNK1E, RSBN1, DHX35, INTS4, CADM2, TNIK, DENND4A, CD63, TMEM74B, CCDC126, GALNT18, RBMXL2, UFC1, CTSD, LIPT2, EYA4, MAP2K7, GNB2, GTPBP6, ITPK1, PHKB, RPS11, NECAP1, KCNQ1, SLCO5A1, IRX1, PSMC1, PARN, CDX1, FRMD4A, PABPN1, DHCR24, CDH12, CEACAM21, SLC16A13, HFM1, HMX3, LZIC, UIMC1, GPX4, DAB1, ADGRG1, ADK, TPRA1, ZBTB46, SGCG, PANK1, STAC2, ZGPAT, ZMYND10, TMBIM6, CACNA1C, CNNM3, CRAT, RAB31, SHANK2, TEAD1, PLAGL1, ANKFY1, PITPNB, ZNF358, POU3F2, G6PD, CABLES2, PRKD1, CHD6, SSUH2, SLC12A7, C4orf36, HERC5, SIPA1L1, TRAPPC4, ABL1, LASP1, NCOA3, PTBP1, HNRNPU, ARB2A, SSBP3, DAZAP2, MAGI2, PSAP, DPYSL5, ICAM1, ARHGEF18, KIF6, TMEM51, C3orf70, ATP1A3, ERVK3-1, MLLT1, KRT18, CHST10, SRRM1, GABRD, DPP10, H4C3, KCNH6, BCAM, GRIN2A, SLC25A1, PMPCA, KCND3, RANBP9, TSEN2, WNT5A, TPGS2, ZFAT, WDR87, ZMYND8, DIPK1C, NOTCH2, SHC2, DYNC2H1, ARHGAP19, PTMS, RAP1GDS1, MAB21L2, C8orf33, TSEN15, GPAA1, SBNO1, TIPE1, SFMBT1, TMEM38A, FIRRM, POC1B, ARFGAP1, TUFM, UNC45B, TRAM1, CCDC90B, CDH13, BSG, WDR89, LCOR, TP53I13, ISL1, GJB3, TGIF1, GSDMB, SETD1A, SOCS1, FRY, SPSB4, CRK, ELOVL6, DAZAP1, CCSER1, PCDHGB4, PAK1, RPL18, PARD6G, ABLIM1, PAQR7, SARDH, IKBKB, DMD, UBASH3A, CABCOCO1, DNASE2, PPP1R12A, NDUFB9, EBF2, FOXC1, ZSWIM5, SMPD3, DACT2, ARSI, RADIL, ALDOA, QKI, TENM4, MAN2B1, ADCY6, PKP2, LRRC37A2, IQSEC1, ANKRD12, NRARP, DLG3, PKM, PRKCB, TSGA10, RTN4, TCERG1L, CHAMP1, CENPS, CPSF1, MIEN1, PSMA1, ENO1, ATAD3A, PAPOLA, ANHX, SIGLEC16, MLXIP, ZHX1, NEURL1, ZNF771, SACK1H, RAD54L2, PFN1, SF3B2, TRIOBP, CARM1, N4BP2L2, ZBTB7C, SLC35E1, FBXO42, IRX4, DIDO1, TARDBP, RPS3A, ZFTA, EVI5L, GIPC1, ZNF185, KLF15, GREB1, UBE2J2, ISOC2, CYP26B1, ADGRG2, SEC14L1, AQP1, FBLN2, SAFB, VAPB, GPT, PTMA, PPP1R3F, AGAP1, KMT2D, CARF, ABCA13, PGK1, H3-3B, ADAR, ZNF544, SSH1, CARNMT1, SORT1, ZFTRAF1, BLOC1S5, CYTH1, COX20, SCAF4, MAPKAPK3, MACROH2A2, CRELD2, GAPDH, NSD1, SKA2, DLG2, PPT2, E2F1, CTDSP1, CRHR1, DSP, MGAT5B, MTMR1, PI4K2B, APOBEC3G, CPT2, COL8A2, GLYR1, MAP3K14, TPD52L2, HNRNPA3, MED1, NFKB2, METTL24, LRRC37A3, PCDHA4, GRK3, NR2F2, FEM1B, TNKS, TBL1XR1, LPCAT1, HNRNPL, MLF1, CYB561, BCAS4, FAM135B, MED13, CERK, GREM2, NR5A1, TBC1D10B, NRCAM, SIX4, TXLNG, HNRNPH3, EEF1A2, PNMA6A, ACSF2, MYH11, FUS, MAML1, PSEN1, CSE1L, PPT1, AP3M1, BMP2K, NANS, PFKP, C15orf61, LOC124903372, SEC61A1, KCNN1, AGXT2, STAU1, TINAG, CABLES1, ZNF518A, COX7A2, MSH2, CDK12, PLEKHM1, FOXA1, SYP, ZFAND3, FUT3, STOML2, MYO1D, ATXN7L3, ITGA3, ATXN7, CLVS1, RPL13A, CDKN1C, TLE5, SLC8A2, GPX1, ANKRD30BL, AHCTF1, PROSER2, STS, NPEPPS, TATDN1, NXN, PFKFB3, CAMK2N1, REPIN1, ZSCAN1, MX1, DTD1, NR0B1, SMCHD1, SS18, ZNF559, NUFIP2, FAM43A, TSHZ3, SEMA5B, KRT19, UROD, KIAA0232, HDAC11, PPP1R36, RFTN1, RUNX1, TNPO2, GAB2, UGGT1, MRPL34, POPDC2, PTPN6, MLLT10, BMP8B, TSPAN13, PREX1, LOXL4, RS1, MEA1, PIK3R2, LLGL1, PARP15, ESRP1, FBXL6, TUSC2, GOLGA2, BRAT1, SDHB, SULF2, LATS2, THRA, RPL30, CCDC85C, ATP2B1, TET3, RCN3
Column: 1471-2105-14-193-S3.xlsx-Additional_S2-gene1
Caption: listed in Additional files 1: Table S1, Additional file 2: Table S2, Additional file **3**  Additional file 3: Table S3Fusion Reports from deFuse  Click here for file

Genes (361): RPL19, NFIX, DLG2, MPPED1, CHRAC1, TBCD, AP4B1, MAN2B1, TPRA1, RIMS1, C3orf70, JADE1, FLT4, AK7, CCDC57, SF3B1, BSG, MAGI2, MYH15, PARP8, MDN1, TATDN1, SFMBT1, CAMK2G, DTX2, PRKCE, RPS6KA2, DPP6, HMGB3, MAP3K5, ZBTB38, CEACAM21, ADCY3, NOTCH2, EXD3, KRT8, NAAA, GIPC1, SALL1, RYR2, EIF3H, ACVR1, RHEBL1, THRA, B3GNT5, ITGA1, RIN2, ARSI, TXNRD1, MDM2, PPFIA2, CCAR2, NCAM1, MEA1, ZNF771, SIMC1, PLAGL1, MYB, DAB1, UNC13A, ANKRD11, LRRFIP2, ESRRG, PRELID3B, LRRIQ1, APOD, NRARP, ITGB5, CTNNA1, ARHGAP15, SNF8, RDH13, SLX9, PKD1, CFP, PTPRD, SLCO5A1, GRM1, PMF1, SGMS1, BMP2K, AKR1B15, SEPTIN10, DAPL1, AJM1, SENP2, PIAS3, ILRUN, ZDHHC3, TESMIN, SLC22A15, MAPK9, DHFR, GLT1D1, RAB3A, KRT7, PBX3, SLC17A7, SSBP3, NOTUM, EPHB2, SRCAP, PCDHGA8, DKK2, GFRA1, UBAP2, SHANK2, HSPA12A, ZMYND8, EBF4, GSE1, CPT2, C8orf33, HNRNPL, PCDH1, LMTK3, SETD3, UST, MRPS22, ZFAT, IKZF3, TRPM4, MLPH, BCAS3, CNKSR3, NCOR2, ITCH, RPL18, GJB3, RXRA, CPNE7, GSDMB, GADD45G, GRB7, C5orf15, CKLF, NIBAN2, GDNF, MORF4L1, ZNF683, CIC, MIPEP, OGA, NCSTN, NUP214, FOXA1, RTN4, RHPN1, DMD, ING5, VAV2, ADORA1, POU4F2, DNAJC5, TINAG, SIGLEC16, EYA4, C12orf76, RPS19, PEX19, DEDD, MIDN, IHH, UBE2E3, RPS24, FBXW4, SPATS2, CBY2, LRFN4, CARS2, TTC39A, PCBP3, TTN, RAB2B, XPR1, INTS4, MED1, DIDO1, LYPD6B, ANP32A, PLXNB2, TRIM44, KCNH2, RACK1, UTRN, UNC45B, FNBP1, SYAP1, CEP250, PCBD2, SYTL3, ABCA13, NDST1, IQANK1, DENND5B, HDAC5, IRF2BP2, WWP2, ETV5, SPOCK1, ZNF518A, ATP1A3, RAE1, TSPEAR, SORCS3, FOXI3, RNGTT, WDR4, USP2, GTF2IRD2B, SLC35D3, CD40LG, C1QTNF2, CCDC85C, CACNB3, ARFGEF2, MLXIPL, IL9R, E2F1, RIMBP2, GET1, ANHX, VMP1, TSGA10, PTPRK, WDR44, CDH17, PPP1R3F, CHAMP1, DOLPP1, TLL1, MAD1L1, ZNF638, DGAT2, PBXIP1, RBFOX3, PKP4, SORT1, CFAP77, ATAD2, BTBD2, CAMTA1, AMD1, CFAP107, ZNF320, CPA6, ARID1B, DUSP9, STAC2, RAD54L2, STBD1, KIAA2012, ELMO1, PRELID3A, TNPO2, RAP1A, VPS13B, KREMEN1, MROH6, ELF4, AGAP3, LASP1, TRAM1, CCDC158, SMPD3, COL19A1, TBX2, HOXD1, UBTF, JAKMIP3, MAPKBP1, INO80, ZBTB2, KRT16, HFM1, IKZF1, ASPH, NRP2, AGO2, CCDC92, PRKAG2, EEF1A1, DPP10, DPYSL4, CCNL1, ARL10, ITGAV, STK25, ISCA1, EPHX2, PLXNA3, MAP3K13, ZNF34, RNMT, FHOD3, THOC7, IL15, CTNNAL1, ZCCHC14, DYNC1H1, C2orf42, SKAP1, FAM20B, TENM4, OCA2, PGM1, ASCC1, OPRL1, GLI3, ABCC1, ANKRD30BL, KNDC1, EIF6, ZNF800, GALNT2, TANC2, EHMT1, RPL6, MYO9B, CYB561, TET3, ZSCAN22, KCNQ3, CDKN1B, TNN, MBOAT7, PKIA, SULF2, KIF6, INTS6, STXBP4, PID1, NRP1, KRT19, ACSF2, TANC1, COX20, PAK1, HMGN1, GALNT17, TTC9C, SLC44A3, TRAF6, HIVEP3, LRRFIP1, NR5A1, EBF2, PDGFC, EGFL7, GLI2, VGLL4, C5AR2, GLP1R, IL1RAPL1, MISFA, XIRP2, POU2F3, MLXIP, PARD6G, GPATCH4, METTL24
Column: 1471-2105-14-193-S3.xlsx-Additional_S2-gene2
Caption: listed in Additional files 1: Table S1, Additional file 2: Table S2, Additional file **3**  Additional file 3: Table S3Fusion Reports from deFuse  Click here for file

Genes (583): GPT, SOCS1, CCZ1, KCTD15, UBA52, TSEN2, PRKD1, CSE1L, TMEM74B, DTD1, CYB561, SBNO1, MED1, CCDC126, GPBP1L1, MX1, MRPS15, C15orf61, TRPM4, ADD2, ARHGAP19, QKI, AKR1B15, RACK1, EEF1A2, KCND3, ZNF771, GRIN2D, FBXL6, PABPN1, GLYR1, FIRRM, PDIA6, AGBL2, MYO1D, PSEN1, SAMTOR, RPS6KB1, UFC1, XYLT1, MLLT10, ATP1A3, CABLES1, GNB2, PI4K2B, LATS2, TSHZ3, TPGS2, DIP2C, ANKHD1, LZIC, MAGI2, G6PD, ENO1, TARDBP, HSP90AA1, GPX1, GSDMB, PTPN6, NDUFB9, PARD6G, DHTKD1, MAB21L2, YWHAG, NXN, SLC60A2, NANS, DYNC2H1, ADAT3, SIPA1L1, SEC16A, ATXN7, RBMXL2, ERBB2, USP7, WNT7A, ISL1, ABL1, TENM4, GAB2, SULF2, TMEM38A, LSM4, FTH1, PTMS, GAPDH, COL8A2, SEMA5B, RPS18, SIX4, SHANK2, CELF5, FAM43A, KCNN1, PHKB, SMCHD1, ADK, RADIL, MAEA, COX20, LOXL4, SFMBT1, SSUH2, GREB1, MACROH2A2, ZBTB2, MACROH2A1, ATAD3A, GABRD, PAK1, CDX1, CACNA1C, PPP1R36, SGCG, POC1B, ATP2B1, PLEKHM1, GSE1, DNASE2, GOLGA2, ATXN7L3, RAP1GDS1, PFKFB3, IRX1, TBL1XR1, EPHX2, NCOA3, CHST10, RPL18, SH2B3, CHD8, DENND4A, MLLT1, TNPO2, LRPAP1, PAQR7, CD63, PARL, MGAT5B, PLAGL1, PRPSAP1, FIP1L1, TNIK, SLCO5A1, ERLIN2, IRX4, THRA, ACACA, ATXN7L2, HOMER3, ARAP2, ZFAND3, CEP250, PGK1, KDM1A, PROSER2, OBSCN, ZSWIM5, MLXIP, MINK1, SHC2, MRPL34, CPNE6, SLC8A2, HDAC11, KLF15, YTHDF2, ESRP1, DIDO1, CCDC90B, CRELD2, BCAM, RFTN1, PREX1, NRARP, LCOR, TSPAN13, CDH12, NCOR2, CPLX3, SLC16A13, SPN, ANKRD13A, LDHAL6A, C4orf36, ZNF358, TCEAL4, LPCAT1, UBE2J2, ZNF544, CTDSP1, NSD1, WASHC1, DAZAP1, STXBP4, DHCR24, KIAA1217, NPEPPS, ARB2A, HNRNPA3, PTBP1, TPRA1, ZMYND10, MAPKAPK3, PRPF40A, SYP, CABCOCO1, CNNM3, EYA4, MLF1, TMEM51, FUS, AGXT2, SS18, RSBN1, BMP8B, TP53I13, CCDC149, TIPE1, TUSC2, PCDHA4, GPATCH4, CRHR1, SGF29, EIF3CL, IQSEC1, TLE5, HNRNPA2B1, PSAP, PPP1R3F, TSGA10, SACK1H, PAPOLA, TBC1D10B, MT-ND2, CARM1, GRM4, SUMF1, PKM, HMX3, TINAG, MEX3D, CCSER1, HNRNPL, CDKN1C, ZFAT, GIPC1, BCAS3, SEMA6B, LRRC37A2, NRCAM, SMURF2, RCN3, DNAJC1, TPD52L2, KCNG2, IKBKB, TEAD1, MT-CO1, DACT2, BCAS4, SEC14L1, EVI5L, CADM2, PTMA, PCNX2, RAD54L2, ITPK1, KCNH6, GDF2, ISOC1, BTF3, ZBTB22, NOTCH1, ITPR2, TSEN15, STAU1, MAP3K14, COPRS, SSBP3, TET3, CYTH1, HELZ, SSH1, ANKRD12, SNRPB, YJEFN3, CDK19, SARDH, CHD6, STAC2, HDAC5, ABCC11, ERAP2, PIK3R2, SF3B2, ICAM1, TXLNG, EIF1, MED13, SHC3, RAB22A, KCNQ1, PPT1, DTNB, GLE1, MAD1L1, FBXO42, SLC12A7, CROCC, ANKRD11, ZNF185, METTL24, RPL30, ARFGAP1, SSBP4, TRANK1, STX16, NAA38, NR5A1, FBLN2, PPP1R12A, MDM2, MAN2B1, BST2, STS, LIPT2, UBB, TAGLN2, CPT2, HR, MSH2, NR2F2, DAZAP2, PNKD, UEVLD, MEX3A, PANK1, CCDC92, BRAT1, DMD, SAFB, STK32B, ZNF160, CARNMT1, KCNK12, UROD, TRIOBP, RTN4, EYA2, TOB1, RPS3A, CSNK1E, CYSLTR1, ADGRG2, UIMC1, KRT7, CDH13, VAT1L, PKP2, MAML1, HERC5, CRAT, GTPBP6, TCF15, HNRNPU, POU3F2, USP53, FAM135B, NPAS3, HNRNPH3, RS1, TGIF1, ZSCAN1, CHAMP1, IL4R, LSP1, N4BP2L2, ELOVL6, TUFM, WDR87, SEC61A1, ABLIM1, MYH11, NECAP1, RANBP9, PARN, APOBEC3G, FEM1B, DHX35, MAP2K7, PPT2, CDK12, AQP1, CPT1A, AAMP, ZBTB7C, GPAA1, MYBBP1A, YY1, MEA1, HDAC7, NDUFS6, PCDHGB4, STBD1, SORT1, ADNP2, CPSF1, IL15RA, SCD, BSG, ADGRB1, FUT3, MTMR1, DLG2, STOML2, KRT19, SRRM1, CDC45, MT-ND6, INTS4, NTM, POPDC2, RBPMS2, CAMK2N1, VAPB, SLC25A1, ZNF559, NR0B1, ANKRD30BL, ACSF2, MT-ND5, MIEN1, NOTCH2, MRPL20, DSP, LLGL1, SMPD3, UBASH3A, ADCY6, EBF2, TRAPPC4, CACNA2D4, GRIN2A, ASPG, PITPNB, SNAPC2, ARHGEF18, CYP26B1, C3orf70, SEMA4D, ADGRG1, ZNF518A, CERK, WDR44, ARSI, RPL7A, PMPCA, GJB3, AGAP1, CCDC85C, SGSM3, CEACAM21, GREM2, DPYSL5, ABI3, GALNT18, NEURL1, C1D, HFM1, ZBTB46, DOT1L, ZMYND8, EEIG1, DLG3, MED6, KRT18, ZGPAT, PPP6R3, IPO5, ZHX1, NUFIP2, ITGA3, MSLN, CABLES2, GPX4, ZNF780A, CRK, RUNX1, ADAR, H4C3, H3-3B, DAB1, LBX2, IL9R, PSMC1, DPP10, SKA2, BMP2K, RARA, SDHB, SETD1A, ANKFY1, BLOC1S5, FOXA1, CTSD, FRY, AKT1, REPIN1, SALL2, UQCRC2, BRWD1, WDR89, AQP11, PSMA1, NFKB2, PARP8, PARP15, MTMR3, SCAF4, DHFR, SIGLEC16, ALDOA, ECH1, PFN1, COX7A2, RPS11, HIVEP1, E2F1, LZTR1, RPL13A, CCDC42, TCERG1L, FOXC1, UNC45B, GRK3, DGAT2, JADE3, TMBIM6, PCDHGA8, ISOC2, CLVS1, ZFTRAF1, CERS2, SPSB4, METTL21A, TATDN1, LASP1, KLF14, GABRB3, LRRC37A3, CISH, TOMM70, AP3M1, PRKCB, PAOX, RAB31, TRAM1, ANKRD34A, AHCTF1, RGPD2, SYNRG, SLC25A28, CARF, ABCA13, SLC35E1, C8orf33, MORF4L1, GRHL1, ZFTA, KRT8, BPHL, WNT5A, DIPK1C, TMEM240, KIF6, FRMD4A, PFKP, TNKS, ZNF217, RNF182, UGGT1, KIAA0232
Column: 1471-2105-14-193-S3.xlsx-Additional_S2-gene_name1
Caption: listed in Additional files 1: Table S1, Additional file 2: Table S2, Additional file **3**  Additional file 3: Table S3Fusion Reports from deFuse  Click here for file

Genes (371): THOC7, UTRN, MAP3K13, MED1, IL9R, MT-CO3, KRT8, ZNF34, PBX3, MAPKBP1, CCNL1, VPS13B, KNDC1, AGO2, GLI2, ITGB5, GIPC1, DPP10, SNF8, MLPH, TET3, PKP4, RHEBL1, RNMT, ARFGEF2, SPATS2, PTPRD, AKR1B15, PKIA, TBX2, SULF2, LRRFIP1, TNN, BTBD2, ARSI, EXD3, EHMT1, WASHC1, FLT4, APOD, HDAC5, B3GNT5, UBTF, ELMO1, PKD1, UBAP2, GSE1, DYNC1H1, GLP1R, PPP1R3F, MAN2B1, RBFOX3, TRAM1, PTPRK, VGLL4, CTNNA1, CEP250, EBF2, LASP1, MYO19, RDH13, HNRNPL, COX20, LRRIQ1, ELF4, TRAF6, ASCC1, PCDH1, ANKRD11, NDST1, OCA2, RIN2, HSPA12A, GDNF, GPATCH4, SPOCK1, PEX19, CCAR2, AP4B1, CTNNAL1, SRCAP, UNC13A, CUX1, HOXD1, PCBD2, TENM4, ISCA1, EPHX2, NCAM1, ADORA1, UNC45B, ESRRG, PID1, PRELID3B, ITGA1, ACSF2, WDR44, KRT16, CDH17, METTL24, IKZF3, FOXI3, RPS24, PLXNB2, SENP2, TBCE, UST, TRPM4, MT-CO1, MAPK9, PRKAG2, PBXIP1, MROH6, ZSCAN22, GFRA1, AJM1, C5orf15, SETD3, BCAS3, TTC39A, VAV2, OGA, PRELID3A, PPFIA2, NIBAN2, NRARP, UBE2E3, RAD54L2, ZBTB38, IKZF1, CCDC158, SYNRG, CYB561, ZNF518A, NRP2, GSDMB, MAD1L1, EIF6, CHRAC1, DMD, MT-ND2, GRM1, ANP32A, XIRP2, ZFAT, RIMBP2, NOTUM, SYAP1, INTS4, IL1RAPL1, EBF4, ING5, CHAMP1, DAPL1, CAMTA1, RAB3A, STBD1, ZNF683, CEACAM21, GALNT17, SKAP1, TBCD, CNKSR3, SORCS3, RPS19, CFP, MORF4L1, ANKRD30BL, ARID1B, CCDC92, DGAT2, MIPEP, STAC2, GRB7, CCDC57, JADE1, AGAP3, NRP1, TANC2, SFMBT1, NR5A1, SIMC1, BAHCC1, MYB, GLT1D1, SHANK2, RPL6, PLXNA3, PMF1, RPL19, IHH, DLG2, MT-ND6, CFAP77, SLC17A7, VMP1, MT-ND5, ITCH, ACVR1, NCSTN, MT-ATP6, MT-CYB, BMP2K, IL15, TTC9C, CD40LG, WDR4, NCOR2, MPPED1, PAK1, SLC44A3, TSGA10, CPNE7, MLXIPL, TRIM44, CIC, RPS6KA2, EPHB2, SMPD3, HMGN1, HIVEP3, RPL18, MRPS22, FOXA1, DPYSL4, ARHGAP15, TXNRD1, POU2F3, DAB1, ZNF800, XPR1, MDM2, CBY2, EGFL7, MDN1, ILRUN, TATDN1, SF3B1, TLL1, C5AR2, RIMS1, INO80, GET1, GJB3, CARS2, CACNB3, STK25, TNPO2, ITGAV, ZNF638, SIGLEC16, NFIX, C12orf76, RNGTT, TESMIN, DKK2, NUP214, PARP8, GADD45G, CFAP107, PCBP3, E2F1, PRRC2B, TSPEAR, KRT7, WWP2, ZDHHC3, TPRA1, SLC35D3, ADCY3, FBXW4, SGMS1, MYH15, GLI3, SLC22A15, KREMEN1, FHOD3, IRF2BP2, ACACA, PRKCE, ASPH, THRA, C3orf70, CKLF, EYA4, LYPD6B, CPT2, MAP3K5, C2orf42, RAP1A, POU4F2, JAKMIP3, RXRA, PLAGL1, HFM1, USP2, GTF2IRD2B, RHPN1, MAGI2, SLCO5A1, C1QTNF2, CPA6, LRRFIP2, RAB2B, OPRL1, ATAD2, CDKN1B, MIDN, AK7, TINAG, SALL1, MLXIP, AMD1, STXBP4, TANC1, DUSP9, MYO9B, KCNQ3, NOTCH2, PGM1, CAMK2G, COL19A1, LMTK3, CCDC85C, RYR2, KCNH2, ETV5, ZBTB2, SLX9, KIF6, ABCC1, HMGB3, FAM20B, ABCA13, ARL10, LRFN4, DENND5B, TTN, EIF3H, DIDO1, C8orf33, ZCCHC14, SSBP3, DNAJC5, MEA1, SYTL3, ZMYND8, SORT1, PARD6G, PDGFC, EEF1A1, NAAA, FNBP1, RACK1, MBOAT7, ATP1A3, RAE1, ZNF771, ANKRD34A, DEDD, KRT19, RTN4, GALNT2, DHFR, DPP6, INTS6, DOLPP1, PCDHGA8, PIAS3, BSG, ZNF320
Column: 1471-2105-14-193-S3.xlsx-Additional_S2-gene_name2
Caption: listed in Additional files 1: Table S1, Additional file 2: Table S2, Additional file **3**  Additional file 3: Table S3Fusion Reports from deFuse  Click here for file

Paper: PMC3691734
